Paper: PMC7482508
Gene lists read by software from the paper's tables and supplementary files (Rummagene). Names were converted to human gene symbols, whatever the organism studied; row order is not kept.

Column: medscimonit-26-e923327.nxml--Gene
Caption: 48 common genes. These common genes were considered potential anti-gastric cancer ZJW target genes (**Table 2**)  Target genes of Zuojinwan for treating gastric cancerMMP3GSTM1ERBB2PGRCXCL10DIO1GSTM2SLC6A3PLAUSLC6A4PON1CHEK1
Genes (12): ADRA1A, ADRA1D, ALOX12, BIRC5, COL1A1, CRP, CYP1A1, F7, IL1A, MMP1, OLR1, SPP1

Column: medscimonit-26-e923327.nxml--Gene_1
Genes (12): AR, CHRM2, CYP3A4, GRIA2, MMP9, PRSS1, PTGS1, PYGM, SERPINE1, SLC2A4, TOP2A, TP63

Column: medscimonit-26-e923327.nxml--Gene_2
Genes (12): ABCG2, ADRB2, COL3A1, CXCL11, CXCL8, E2F1, IFNG, IGF2, KCNH2, MAOB, MGAM, MPO

Column: medscimonit-26-e923327.nxml--Gene_3
Genes (12): CHEK1, CXCL10, DIO1, ERBB2, GSTM1, GSTM2, MMP3, PGR, PLAU, PON1, SLC6A3, SLC6A4
